Paper: PMC6631513
Source: Rummagene, which extracts columns of genes from supplementary tables. Genes are given as human symbols even where the study used another organism, and not in the table's order.

Column: 12014_2019_9252_MOESM1_ESM.xls-Processed_Data-Unnamed_3
Caption: Using a quantitative proteomics approach, we selected **1**  Additional file 1. Proteomics Quantification - Raw and processed data
Genes (159): A1BG, A2M, ACTA1, ACTB, ACTBL2, AGT, AHNAK, AHNAK2, AMBP, ANK3, APCS, APOA1, APOA2, APOA4, APOB, APOC1, APOC2, APOC3, APOD, APOE, APOL1, ASPM, ATP8A1, AZGP1, BDP1, C1R, C1S, C2, C3, C4A, C4B, C4BPA, C5, C6, C8A, C8B, C8G, C9, CCDC88A, CEP350, CFB, CFH, CFHR1, CLU, CP, CPN1, CROCC, CRP, CTTNBP2, DAAM2, DMXL2, DNAH1, DNAH11, DNAH17, DNAH5, DNAH8, DNAJC13, DPP6, DST, ELMO1, EVPL, F2, FAT3, FBLN1, FCN2, FGA, FGB, FGG, FHAD1, FLNB, FN1, FRAS1, FYCO1, GC, GOLGA5, GOLGB1, GPX3, GSN, HBA1, HBB, HBD, HGFAC, HLTF, HP, HPR, HPX, HRG, IGLL5, ITIH1, ITIH2, ITIH3, ITIH4, JAK1, KIF15, KIF20B, KIF7, KMT2C, KNG1, KRT76, LAMA3, LBP, LGALS3BP, LRG1, LRRC7, LRRK2, LTF, LYZ, MACF1, MCF2L2, MKI67, MUC16, MYH9, NIPBL, OBSCN, ORM2, PCNT, PDS5B, PIK3C2G, PLCH1, PLEC, PLG, PNPLA8, PON1, POTEE, POTEF, PROS1, PRPF8, PZP, QSOX1, RIBC1, RYR2, SAA1, SAA2, SAA4, SACS, SERPINA1, SERPINA3, SERPINA6, SERPINC1, SERPIND1, SERPINF1, SERPINF2, SERPING1, SMC3, SPAG17, SPTA1, SPTBN1, SPTBN5, SYNE1, TF, TLN1, TPM2, TPR, TTN, TTR, USP9X, USP9Y, VTN, WDR87

Column: 12014_2019_9252_MOESM2_ESM.docx-0-I_A_Comparison_between_survivors_and_non-survivor_s_day_0_in_HAP_D0_S_x_D0_NS
Caption: for analysis after removal of albumin, immunoglobulin and their isoforms from a total of **2**  Additional file 2. The details of the common and differentially expressed proteins in different groups corresponding to Venn diagram. CAP, community-acquired pneumonia; HAP, hospital-acquired pneumonia. D0S and D7S, admission and follow-up samples in survivors. D0NS and D7 NS, admission and follow-up samples in non-survivors
Genes (14): APOC2, APOC3, C6, C8B, FBLN1, FGG, KNG1, MUC16, PNPLA8, PZP, SERPINA6, SPTBN1, TPR, TTN

Column: 12014_2019_9252_MOESM2_ESM.docx-0-I_A_Comparison_between_survivors_and_non-survivor_s_day_0_in_HAP_D0_S_x_D0_NS_1
Genes (28): A1BG, APOA2, CEP350, CP, CPN1, DNAH17, ELMO1, EVPL, FLNB, GSN, HBA1, HBB, HBD, KIF7, LBP, LTF, LYZ, MCF2L2, MKI67, NIPBL, OBSCN, ORM2, PCNT, PRPF8, SPAG17, SPTBN5, TF, WDR87

Column: 12014_2019_9252_MOESM2_ESM.docx-0-I_A_Comparison_between_survivors_and_non-survivor_s_day_0_in_HAP_D0_S_x_D0_NS_2
Genes (47): ANK3, APOA4, APOB, APOC1, APOE, APOL1, ASPM, ATP8A1, C3, CCDC88A, CRP, DAAM2, DMXL2, DNAH11, DNAH5, DNAH8, DNAJC13, DST, F2, FAT3, FGA, FRAS1, FYCO1, GOLGA5, GOLGB1, HLTF, HP, HPR, ITIH2, JAK1, KIF15, KMT2C, KRT76, LAMA3, LRG1, LRRC7, LRRK2, PIK3C2G, PLCH1, PON1, SAA1, SAA2, SAA4, SERPINA3, SERPIND1, SYNE1, TPM2

Column: 12014_2019_9252_MOESM2_ESM.docx-1-I_B_Comparison_between_sepsis_survivors_and_non-survivors_at_day_7_in_HAP_D7_S_x_D7_NS
Genes (20): A1BG, APOB, APOE, APOL1, BDP1, C3, CFB, DNAH11, DNAH8, DNAJC13, DST, FRAS1, GOLGA5, GOLGB1, HBB, HBD, ITIH1, MUC16, SERPINA6, SYNE1

Column: 12014_2019_9252_MOESM2_ESM.docx-1-I_B_Comparison_between_sepsis_survivors_and_non-survivors_at_day_7_in_HAP_D7_S_x_D7_NS_1
Genes (23): APOA1, APOC1, AZGP1, CROCC, CRP, FGG, FN1, GPX3, KIF20B, KIF7, MCF2L2, MKI67, OBSCN, PCNT, PLCH1, POTEE, POTEF, PROS1, SAA1, SAA2, SAA4, SERPING1, SPTBN5

Column: 12014_2019_9252_MOESM2_ESM.docx-1-I_B_Comparison_between_sepsis_survivors_and_non-survivors_at_day_7_in_HAP_D7_S_x_D7_NS_2
Genes (40): AHNAK2, ANK3, APOA4, ASPM, ATP8A1, C8A, C8B, CPN1, CTTNBP2, DAAM2, DMXL2, DNAH5, EVPL, F2, FAT3, FGA, FLNB, FYCO1, GSN, HBA1, HGFAC, HLTF, HP, HPR, ITIH2, JAK1, KIF15, KMT2C, KRT76, LAMA3, LRG1, LRRC7, PIK3C2G, PON1, PRPF8, SERPINA3, SERPIND1, SPTBN1, TPM2, VTN

Column: 12014_2019_9252_MOESM2_ESM.docx-2-I_C_Comparison_between_HAP_survivors_and_non-survivors_at_day_0_and_day_7
Genes (27): ANK3, APOA4, ASPM, ATP8A1, DAAM2, DMXL2, DNAH5, F2, FAT3, FGA, FYCO1, HLTF, HP, HPR, ITIH2, JAK1, KIF15, KMT2C, KRT76, LAMA3, LRG1, LRRC7, PIK3C2G, PON1, SERPINA3, SERPIND1, TPM2

Column: 12014_2019_9252_MOESM2_ESM.docx-2-I_C_Comparison_between_HAP_survivors_and_non-survivors_at_day_0_and_day_7_1
Genes (9): APOC2, APOC3, C6, FBLN1, KNG1, PNPLA8, PZP, TPR, TTN

Column: 12014_2019_9252_MOESM2_ESM.docx-2-I_C_Comparison_between_HAP_survivors_and_non-survivors_at_day_0_and_day_7_3
Genes (13): APOA2, CEP350, CP, DNAH17, ELMO1, LBP, LTF, LYZ, NIPBL, ORM2, SPAG17, TF, WDR87

Column: 12014_2019_9252_MOESM2_ESM.docx-2-I_C_Comparison_between_HAP_survivors_and_non-survivors_at_day_0_and_day_7_4
Genes (10): APOA1, AZGP1, CROCC, FN1, GPX3, KIF20B, POTEE, POTEF, PROS1, SERPING1

Column: 12014_2019_9252_MOESM2_ESM.docx-3-II_A_Comparison_between_CAP_and_HAP_survivor_septic_patients_at_day_0_CAP_D0S_x_HAP_D0S
Genes (38): ALMS1, APOA2, APOD, ATM, BLTP1, CENPE, COL6A3, CPN1, DNAH10, DNAH12, EVPL, FGB, FSIP2, GCC2, GSN, HEXIM1, KIF27, KLKB1, LBP, MYH13, MYH9, MYO5A, MYO5B, MYO7A, NF1, NUMA1, OBSCN, ORM1, ORM2, PLEC, RNF213, SERPINA1, SMC3, SPTAN1, SPTBN4, SRCAP, SVEP1, TRANK1

Column: 12014_2019_9252_MOESM2_ESM.docx-3-II_A_Comparison_between_CAP_and_HAP_survivor_septic_patients_at_day_0_CAP_D0S_x_HAP_D0S_1
Genes (35): ANK3, APOB, APOE, APOL1, ATP8A1, C3, C6, C8B, CCDC88A, DAAM2, DNAJC13, DST, FAT3, FBLN1, FRAS1, FYCO1, GOLGA5, HLTF, ITIH2, JAK1, KIF15, KNG1, KRT76, LRRC7, LRRK2, MUC16, PIK3C2G, PLCH1, PNPLA8, PZP, SAA4, SERPINA6, SPTBN1, TPM2, TPR

Column: 12014_2019_9252_MOESM2_ESM.docx-3-II_A_Comparison_between_CAP_and_HAP_survivor_septic_patients_at_day_0_CAP_D0S_x_HAP_D0S_2
Genes (26): APOA4, APOC1, APOC2, APOC3, ASPM, CRP, DMXL2, DNAH11, DNAH5, DNAH8, F2, FGA, FGG, GOLGB1, HP, HPR, KMT2C, LAMA3, LRG1, PON1, SAA1, SAA2, SERPINA3, SERPIND1, SYNE1, TTN

Column: 12014_2019_9252_MOESM2_ESM.docx-4-II_B_Comparison_between_CAP_and_HAP_non-survivor_patients_at_day_0_CAP_D0NS_x_HAP_D0NS
Genes (35): ACTB, AFM, ALMS1, APOC2, APOC3, C1R, COL6A3, DNAH10, DNAH12, DYSF, FGB, FGG, FSIP2, GCC2, HEXIM1, KIF27, MDN1, MYH9, MYO5B, NF1, NUMA1, ORM1, PIBF1, PROS1, QSOX1, SBF1, SERPINA1, SERPING1, SHROOM3, SPTAN1, SRCAP, SVEP1, SYNE2, TRANK1, TTR

Column: 12014_2019_9252_MOESM2_ESM.docx-4-II_B_Comparison_between_CAP_and_HAP_non-survivor_patients_at_day_0_CAP_D0NS_x_HAP_D0NS_1
Genes (42): A1BG, APOB, APOE, APOL1, ATP8A1, C3, CCDC88A, CEP350, CP, CPN1, DAAM2, DNAH17, DNAJC13, ELMO1, FAT3, FLNB, FRAS1, FYCO1, GOLGA5, HLTF, ITIH2, JAK1, KIF15, KIF7, KRT76, LRRC7, LRRK2, LTF, LYZ, MCF2L2, MKI67, OBSCN, PIK3C2G, PLCH1, PRPF8, SAA4, SPAG17, SPTBN5, SYNE1, TF, TPM2, WDR87

Column: 12014_2019_9252_MOESM2_ESM.docx-4-II_B_Comparison_between_CAP_and_HAP_non-survivor_patients_at_day_0_CAP_D0NS_x_HAP_D0NS_2
Genes (33): ANK3, APOA2, APOA4, APOC1, ASPM, CRP, DMXL2, DNAH11, DNAH5, DNAH8, DST, EVPL, F2, FGA, GOLGB1, GSN, HBA1, HBB, HBD, HP, HPR, KMT2C, LAMA3, LBP, LRG1, NIPBL, ORM2, PCNT, PON1, SAA1, SAA2, SERPINA3, SERPIND1

Column: 12014_2019_9252_MOESM2_ESM.docx-5-II_C_Comparison_between_CAP_and_HAP_survivor_septic_patients_at_day_7_CAP_D7S_x_HAP_D7S
Genes (57): ACTA1, ACTB, APOA2, APOC1, ATM, BOD1L1, BPTF, C6, CCDC88C, CENPE, CEP290, CFHR2, CLU, CNTRL, COL6A3, CP, CRP, DNAH10, FGB, FGG, GCC2, GPX3, HEXIM1, HPX, JCHAIN, KIF27, LAMA4, LBP, MDN1, MYH13, MYH9, MYO5B, MYO7A, MYO9A, NF1, NIPBL, OBSCN, ORM1, PCM1, PCNT, POTEE, POTEF, POTEI, QSOX1, RNF213, SAA1, SAA2, SACS, SBF1, SERPINA1, SPTBN4, SRCAP, SVEP1, SYCP2, SYNE2, TRPM2, TTN

Column: 12014_2019_9252_MOESM2_ESM.docx-5-II_C_Comparison_between_CAP_and_HAP_survivor_septic_patients_at_day_7_CAP_D7S_x_HAP_D7S_1
Genes (38): A1BG, AHNAK2, ANK3, APOB, APOE, APOL1, ATP8A1, BDP1, C3, C8A, C8B, CFB, CPN1, CTTNBP2, DAAM2, DNAH8, DNAJC13, DST, FAT3, FLNB, FRAS1, FYCO1, GOLGA5, HGFAC, ITIH1, ITIH2, JAK1, KIF15, KRT76, LRRC7, MUC16, PIK3C2G, PRPF8, SERPINA6, SPTBN1, SYNE1, TPM2, VTN

Column: 12014_2019_9252_MOESM2_ESM.docx-5-II_C_Comparison_between_CAP_and_HAP_survivor_septic_patients_at_day_7_CAP_D7S_x_HAP_D7S_2
Genes (22): APOA4, ASPM, DMXL2, DNAH11, DNAH5, EVPL, F2, FGA, GOLGB1, GSN, HBA1, HBB, HBD, HLTF, HP, HPR, KMT2C, LAMA3, LRG1, PON1, SERPINA3, SERPIND1

Column: 12014_2019_9252_MOESM2_ESM.docx-6-II_D_Comparison_between_CAP_and_HAP_non-survivor_patients_at_day_7_CAP_D7NS_x_HAP_D7NS
Genes (48): A1BG, ACTA1, APOA2, APOL1, ATM, BOD1L1, BPTF, C9, CCDC88A, CFHR1, CFHR2, CFI, CNTRL, COL6A3, CP, DNAH11, F13A1, FGB, GCC2, GOLGA4, GOLGB1, HBB, HBD, HEXIM1, JCHAIN, KIF27, KLKB1, LAMC2, LBP, LYST, MDN1, MYH9, MYO5B, NF1, NIPBL, NUMA1, PCM1, PIBF1, SBF1, SERPINA4, SPTAN1, SPTBN4, SRCAP, SVEP1, SYNE2, TRPM2, TTN, ZFHX4

Column: 12014_2019_9252_MOESM2_ESM.docx-6-II_D_Comparison_between_CAP_and_HAP_non-survivor_patients_at_day_7_CAP_D7NS_x_HAP_D7NS_1
Genes (36): AHNAK2, ANK3, APOA1, ATP8A1, AZGP1, C8B, CPN1, CROCC, CTTNBP2, DAAM2, FAT3, FLNB, FN1, FYCO1, GPX3, HGFAC, ITIH2, JAK1, KIF15, KIF20B, KIF7, KRT76, LRRC7, MCF2L2, MKI67, PCNT, PIK3C2G, PLCH1, POTEE, POTEF, PROS1, PRPF8, SAA4, SPTBN1, SPTBN5, TPM2

Column: 12014_2019_9252_MOESM2_ESM.docx-6-II_D_Comparison_between_CAP_and_HAP_non-survivor_patients_at_day_7_CAP_D7NS_x_HAP_D7NS_2
Genes (27): APOA4, APOC1, ASPM, C8A, CRP, DMXL2, DNAH5, EVPL, F2, FGA, FGG, GSN, HBA1, HLTF, HP, HPR, KMT2C, LAMA3, LRG1, OBSCN, PON1, SAA1, SAA2, SERPINA3, SERPIND1, SERPING1, VTN
